Paper: PMC6853923
Source: Rummagene, which extracts columns of genes from supplementary tables. Genes are given as human symbols even where the study used another organism, and not in the table's order.

Column: 42003_2019_657_MOESM3_ESM.xlsx-Supplementary_Data_2-Genes_differentially_expressed_between_lung_and_LDLN_for_CD4_TRM
Caption: subsets from paired lung and LDLN for RNA sequencing (Supplementary Table 2, Supplementary Data **1**)  Supplementary Data
Genes (415): ZNF675, S100A4, NEK3, CRY2, IST1, GPX3, POLR1C, CAP1, PSME1, MCEMP1, ROGDI, ATP5F1E, CATSPER2, ZNF597, VEGFA, CSF2, CDK14, ARPC2, SIGLEC10, MAP3K14, PPARG, DNAI7, EIF4EBP1, MYBL1, CYBA, HSPA6, GLUL, ICA1, LAPTM5, GZMH, SLC7A7, GADD45B, MGST1, CDK5R1, TPCN1, ACOXL, ALDH2, IL1B, CLEC12A, ANKDD1B, MS4A7, CLEC7A, IRF4, ECH1, GET1, ADM, ABTB3, CCDC157, ARHGAP18, CEP112, C6orf120, ATF3, H2AJ, COL5A1, CLNK, FCGR2A, PARD3, PTMS, MYL12A, HTRA1, CAPZB, CXCL8, APP, CCL20, RHOA, F2R, TFPI, NLRP6, SDK1, MYL6, XCL2, SPARC, SOX6, TIAM1, MAGEF1, STX3, CD200, NUPR1, RGS2, GLIPR2, CACYBP, IL17A, LGALS3, ZNF460, SELL, ISG15, VAMP8, CA2, LTK, FCGR1A, HACD1, GPNMB, GSDME, PGC, SELP, PLAU, DNAJA4, BAG3, ARRB2, OLR1, SLCO2B1, MARCO, ANK1, CXCL2, RAB37, CSTA, IWS1, ATXN7L3B, HSPB1, THBD, LGALS1, MTA2, DOK2, HOPX, CLEC4E, LYZ, LRP6, TOE1, CDKN2D, PDK4, ANKRA2, ANKS1B, RBM22, HBEGF, ANKRD55, SRSF5, JAKMIP2, COCH, PFN1, GCNT4, FBLN7, EXOC8, TRIM16, TMSB10, TGFB1, CHST2, CPNE2, LCP1, H2AC13, SERPINE1, EPC1, FN1, JAKMIP1, OSM, TBC1D8, KIF9, SGPP2, SIDT1, ALOX5AP, ALOX15B, PLBD1, MXD1, LMO7, IL1RN, DUSP5, CAPNS1, YWHAH, STAM, FLT4, TNFSF14, SUSD4, TIGIT, ALPL, GPR19, ZDBF2, QSOX2, DBNDD1, SAMD3, DAPK2, MATK, SIRAL2, B4GALT2, SGMS2, S100A10, RGS19, C1QA, PEX12, TSHZ2, RBMS3, GPR25, DNAH8, GAPDH, SAP30, FABP4, VCAN, SPATA2, CTSD, FOSB, CD247, SNAPC4, RGS9, SLC7A1, GSTP1, KAT7, HECW2, GEMIN4, ZNF473, STAT2, LETM2, S100A9, MYL12B, S100A6, HLA-DRB5, SFXN2, ZFAND2A, POLR1B, UBB, SESN3, ZNF441, COMMD7, GPX1, RIC3, GNG4, LHFPL6, RGS16, XCL1, FANCD2, FGFR2, CD63, DUSP2, HCK, NUP210, SERPINH1, QPCT, NKG7, MUC1, TP53BP1, CD52, C1QC, ZNF540, MPZL2, ST6GALNAC3, HSPD1, IFNG, TXK, MSR1, DNAJB1, LOXL1, CMTM8, CDCA7L, ARG1, CCDC107, APOC1, ARL4D, PAXX, IL10, DPY19L3, SFTPC, TREM1, TRMT5, TUBA3D, GSN, SERPING1, SFTPA1, FCMR, CCDC85B, ITGAM, PMCH, NR4A1, IKZF4, ANKRD42, TSHR, CLU, CKS2, EMC10, SPI1, CGAS, RAB31, PCBP1, C3AR1, DTX1, VLDLR, KDM2A, ZNF799, RTL10, SPIRE2, ZKSCAN2, ACTRT3, PTCD3, ANAPC2, ANKZF1, RETREG3, RFLNB, LRIG1, DRC2, GNLY, HSPA8, CDO1, MROH1, PPP3CA, MTBP, UBC, DRAP1, ADPRS, KSR2, ITGAE, GALNT6, MED23, RAB13, PIK3CA, TAFA2, CDKN1A, S100A11, CNKSR3, HYKK, FGFR1, DOP1A, TXN, VSIG10L, G0S2, MYEF2, FPR1, MAP7, XPNPEP3, TYROBP, RHOV, LRRC8B, SPIRE1, HPCAL4, HSPE1, ZYX, PGLYRP2, TNFSF11, EPGN, APOBEC3G, MAGI1, MNDA, ZMIZ2, CHGB, IL21R, S100A8, DUSP4, RTN1, SLC11A1, PLAUR, MANSC4, CYP4B1, FCER1G, DNAJB4, IFITM3, SH3BGRL3, ARHGAP21, ZCCHC14, NBPF15, NECAP2, MAL, CTSH, C5AR1, ZNF689, YPEL1, CD27, DDIT4, TPM4, ZNF765, KYNU, LDLRAD3, UMPS, SH3RF3, GPAM, ANXA2, DENND5A, GZMA, SLC41A2, FCGR3A, GZMB, C1QB, CXCL3, CPA5, MYO1F, HDAC9, MSC, CSF3R, SOCS2, SFTPB, PLXDC2, CD9, CXCL5, ADTRP, ZBTB10, NFRKB, SERINC2, HSP90AA1, VWDE, IRAG2, RAB4A, CAPG, PLIN2, IL6ST, HSP90AB1, NBPF9, PIP4P2, CYP27A1, DDX28, SON, FAM43A, GAS2L1, INPP5K, CD74, ID2, APOE, FAR2, PRAM1, TOX2, H2BC9, CXCR5, CLDN5, SFTPA2, CEBPD, FTL, SDC2, NAT9, MRPL18, NPAS2, GNA15, DRC4

Column: 42003_2019_657_MOESM3_ESM.xlsx-Supplementary_Data_3-Genes_differentially_expressed_between_lung_and_LDLN_for_CD4_EM
Caption: subsets from paired lung and LDLN for RNA sequencing (Supplementary Table 2, Supplementary Data **1**)  Supplementary Data
Genes (345): GZMB, IFI30, VNN1, PFN1, GPA33, TYMP, SLC4A11, TNFAIP2, ST14, TXK, WDR86, OSBP, G0S2, MYL12A, MS4A7, IDH1, TREM1, CSF3R, ANPEP, RAC1, SERPING1, HSP90AA1, U2AF2, LYZ, NOP10, TALDO1, SIGLEC12, SNX3, PSAP, CSF2, CXCL8, CAP1, IL17RB, TMEM50A, PILRA, RHOB, DAD1, CORO7, PMP22, ENO1, NDUFB2, B3GNT5, TMEM176A, PLOD1, SPIRE2, PECAM1, PDK4, BCLAF1, BCL2A1, FABP4, TSHR, GAPDH, APOC1, CAPN14, KYNU, MARCO, FCRL1, KIFC3, ANXA5, SLC11A1, ALDH2, DUS3L, PTGS2, CMC2, C1QB, DSE, CD74, DDIT4, TLR2, MCEMP1, CCL2, CLK4, S100A11, SQOR, DBI, PAFAH1B3, GNPDA1, TGFBI, SEMA4D, FPR1, AXIN2, CEBPD, DNAAF2, CSTA, COXFA4, CLU, TM6SF1, CD1E, HMOX1, SH3PXD2B, TLR4, FCER1A, VKORC1, IL23R, OLR1, ARPC2, ABCC3, UQCRB, ATP5MK, TXN, MS4A4A, CXCR5, TREM2, MGLL, RHOA, RHOC, ACTB, FCGR2A, QPCT, SPP1, RAB32, OAZ1, CAPZA2, PCBP1, BAG3, PPARG, COX6A1, ATG9B, CXCL3, SH3BGRL3, NDUFS5, CCT4, BLVRB, XCL1, MRPS6, GNAS, CDKN2C, HSPB1, ADM, PLIN2, CTSD, RGS2, DNAJB2, MNT, RAPGEF6, CTSB, DUSP2, RTN1, H3-3A, PLBD1, SDSL, RAB20, ASAH1, NUPR1, PHACTR1, SNRPA1, THAP7, RPL14, CD1D, ECH1, ARL4D, C3AR1, MNDA, FTL, MED9, NECTIN2, SPI1, RFX1, THBD, GPNMB, GSN, IL10, NQO1, HSPA8, PRDX1, GADD45B, TMEM59, ALOX5AP, CD9, GCNT4, MYL12B, LGALS3, ETS2, FAM89B, SAMSN1, FGR, THBS1, TMEM131L, FBP1, FCGRT, SLC22A16, PPIA, PALD1, YWHAH, CALM2, COX17, LGALS1, CSTB, GRN, CLEC5A, SRGAP1, SCP2, CAPG, ADAP1, PLAUR, F2RL2, PTMS, PAPSS2, ACP5, SIRPA, GNG5, COXFA4L3, C5AR1, IL1R2, MAFB, RAB13, COX6B1, TXNDC12, CD63, SUMO1, ADORA3, IQCN, IL1RN, VEGFA, ATP6V1F, PPT1, FCGR3A, DOK2, ITGAX, ARPC5, S100A8, TMSB10, POMP, TGM2, IFNG, NR4A1, UGP2, HSPE1, GPX1, ANAPC11, SLC2A9, SDCBP, TNFRSF11A, LAPTM5, CTSL, HOMER3, CACYBP, PAK1, QSOX2, FCER1G, ST3GAL6, MGST1, COMMD7, COTL1, MGST3, PRR13, BIRC3, ATF3, TYROBP, ST13, RAB31, ATP5F1E, HLA-DRB5, ZNF385A, OCIAD2, SERPINH1, DUSP5, PHF12, HSPA6, CXCL16, C1QA, HCK, CD163, ZAP70, SFTPB, CCL20, DDX39A, CDK2AP1, IFITM3, UBC, PTAFR, S100A10, DNAJB4, H3C10, BCL9L, VAV2, BCAS2, CD1C, ID2, UBA52, HSPH1, FCGR2B, RHOU, NPC2, RNF130, MSR1, CXCL2, LCP1, MACROH2A1, KIF9, CD14, CLEC10A, UBB, ISG15, SEMA3G, CYP27A1, H4C16, ATP5PF, CTSH, IGSF6, PKM, SDS, MYL6, PARK7, NICN1, YTHDF2, ANXA2, IRAK2, FAM20A, APOE, GLUL, TNFSF9, S100A6, RIC3, ARPC3, FLT4, AQP9, LY75, MS4A6A, DNAJB1, STIP1, FES, RGS16, CKS2, HSP90AB1, PLXDC2, GSTO1, CD86, PRAM1, TPM4, TPI1, CST3, CTSC, S100A4, MMP19, MTCL2, PYCARD, COX6C, C16orf54, TMEM176B, C1QC, PDCL3, IL18, NKG7, RASGRP2

Column: 42003_2019_657_MOESM3_ESM.xlsx-Supplementary_Data_4-Genes_differentially_expressed_between_lung_and_LDLN_for_CD4_CM
Caption: subsets from paired lung and LDLN for RNA sequencing (Supplementary Table 2, Supplementary Data **1**)  Supplementary Data
Genes (234): GPNMB, MRC1, QPCT, TREM2, METAP1D, PRAM1, SERPING1, CD14, ZIK1, KYNU, SRSF2, ZACN, LPL, RHOC, ALDH1A1, ANKRA2, MPZL2, CD33, CD163, PLXDC2, DNAJB4, ADM, NUPR1, RBM44, PTAFR, ZNF460, SLC31A1, MS4A4A, MSR1, TXK, C5orf63, ARHGAP18, ISCU, NR4A1, CSTA, MMP19, AARSD1, ANKRD18A, CXCR5, UMPS, TREM1, FN1, CDKN1A, ALDH2, LYZ, PPARG, GSN, ACP5, CAPG, TMEM52B, TNFSF13, RHOB, CXCL8, ITGAM, SERPINH1, CD9, SPARC, DOK2, MYO16, LGALS1, ITGAX, PDGFC, SIGLEC7, FPR1, RAB32, SLC24A1, RNASE6, ISG15, MS4A7, TLR4, BHLHE41, ASAH1, IGF2BP2, LRRC25, LGALS3, FCGR3A, APOL4, CCNL1, SIGLEC14, SRSF5, MGST1, ZNF385A, MILR1, FABP4, EIF4EBP1, CCL20, PILRA, SORT1, PLAUR, HCK, NCF2, GORAB, COL8A2, SPI1, PDK4, C1QB, IRAG2, NAA16, HSP90AA1, AKR1C2, GAS2L1, AOC3, KCNK13, CD36, MS4A6A, CEBPD, SPIRE2, CPVL, KMO, SH3BP4, TFPI, VEGFA, OLR1, HMOX1, CTSD, DUS4L, HSPA6, RBM47, CCL3L3, POLR1C, SPR, CYP27A1, HSD3B7, CD80, RETN, AOAH, SDC4, CD74, ALDH7A1, FCER1G, IL1RN, TYMP, RTN1, LPCAT2, IGSF6, PLBD1, HYI, FTL, MARCO, CPED1, ZNF726, PCOLCE2, TYROBP, DSC2, ANXA2, GNLY, FGR, DSE, ZNF551, G0S2, ZGRF1, FPR3, RAB31, CATSPER1, S100A11, HLA-DRB5, MRPL38, SERPINE1, CSF1R, C1QA, C5AR1, CD86, CARD9, GEMIN4, ST14, PLAU, UBC, GLIPR2, GPD1, ANPEP, SNRPN, GRINA, SYK, APOE, GLUL, FCGR1A, ST3GAL6, FAM153A, CD300LF, CXCL2, ABCC3, SLCO2B1, RBP4, PLXNB2, C1QC, HSPA8, MAFB, DNAJB1, B3GNT5, KLHL29, CCDC9B, IFITM3, PTGS2, FCER1A, MNDA, FCGR2A, GPX3, TCEA3, TGM2, GSTM2, HEBP2, FCGR2B, AASS, GPX1, AXL, SIGLEC1, SIRPA, AQP9, CST3, NDST1, GAA, PMP22, FBP1, TMEM163, FFAR4, DPYSL2, HSPB1, CLEC4A, S100A10, DAB2, KCNE1, PSAP, CD1E, ADD2, RGS2, ZFP30, SLC7A7, SLC11A1, SRSF7, MCEMP1, RNF217, APOC1, SLC8A1, CTSB

Column: 42003_2019_657_MOESM3_ESM.xlsx-Suppementary_Data_5-Genes_differentially_expressed_between_lung_and_LDLN_for_CD8_TRM
Caption: subsets from paired lung and LDLN for RNA sequencing (Supplementary Table 2, Supplementary Data **1**)  Supplementary Data
Genes (1348): DYSF, FCGR3A, ZNF101, MTMR9, SPRY2, KCTD10, FABP3, SLC25A3, LYPLAL1, TCN2, C5AR1, NUCB1, CTSH, LIME1, PLEKHA8, FKBP1A, HCFC1R1, ANKRD36B, SELL, CXCR6, G2E3, COQ5, LGALS8, RBM11, ATP6V1B2, PRKAB1, EIF4B, AP2S1, PURB, IL24, PLXDC2, PRPF38B, PROCR, PIAS2, HSP90AA1, IRF1, THBD, HCAR2, SRSF7, ADSL, ARMC1, DTX1, PRAM1, EPHX1, ACSL1, ZNF107, ZFAND5, MGST1, RBP4, PSMG4, ZDHHC1, MSRB1, THOC3, SLC16A13, GAS2L1, JAZF1, ACHE, ARL3, PDE3B, SLF2, GLCE, TOR1B, CCNC, IRS2, RNF149, SLC25A20, BTBD6, CLDN4, MYO1G, MSC, DAB2, PLB1, FCN3, CPQ, PTX3, PSMD4, CBX7, CXCL2, RRAD, FAM169A, LGALS3, TCEANC2, OLFML2B, CCL2, RIN3, IL6, POLRMT, HNRNPH1, CDKN2C, IL10RB, CTSB, TMEM167B, CAP1, CAPN7, PLPP3, PLBD1, DCUN1D1, CD84, CAMKK2, CLIC3, MAGOH, RBM34, H2AC13, BLVRB, CLEC7A, APOLD1, SLC11A1, MFSD1, SLCO2B1, ZNF276, CALHM2, DNAJB4, GPRC5A, MTMR12, FCN1, YRDC, TXN, NFATC2IP, BLCAP, KLF2, LIAS, KANK3, CMTM4, ZNF184, UBAC1, MBLAC2, NT5E, CHD2, LIG1, UGT8, KLRC1, LSM4, ZZZ3, PLD3, NIN, S100A9, F3, SLC35G2, ZNF350, STAM2, PARP9, TRPV3, UNC119, ZNF207, SNX3, FDXACB1, TMEM14C, GNPNAT1, POLA2, MSANTD3, VTI1B, MNDA, GTF2IRD2, NPL, RNF19A, PLAUR, SRSF6, IFI44, DDI2, IRF3, ENO1, NCF2, CDC42EP1, TMEM267, FNTA, TYROBP, COL5A1, KLRC4, AQP9, ARFRP1, MGAT1, PLEKHN1, SFTPB, CXCL16, TRIQK, ALAS1, FUBP1, SUPT16H, ALKBH2, PEX5, NXF1, PTAFR, HEXB, ABCG2, CSNK1G3, KCNMA1, SPATA2, DBI, DENND5A, CXCL1, CASP10, ZNF264, AMN, SORT1, ZNF569, FYN, DCTN2, CD163, TMEM63A, HMGCL, ASAH1, IFRD2, RIT1, MRPS21, CEP120, MYO1E, HSPA6, ZNF92, STX8, CSF1, EMILIN2, CDC20B, MAPKAPK3, POGZ, KRT7, TEX261, PITRM1, C16orf54, TIMP4, SLC9A8, MR1, LACTB, NECAP1, GZMH, CD58, NARF, POLR1C, IL1R2, ELK3, SMCO4, GGA3, KLHDC3, TMEM120A, COQ10B, CPSF6, UBLCP1, FADS1, ATXN7, RASD2, NUDT2, ASTE1, RPL39L, C3AR1, POLR2J3, TOP1, UMAD1, AP1M2, PSPC1, RGS9, HNRNPU, PHOSPHO2, DAP3, FTL, UROD, IFI30, TBC1D4, IL4I1, HGSNAT, DEPP1, PIGK, NLRX1, PMVK, TP53INP1, LGMN, ALOX5AP, KLRC2, MATN1, TUBE1, TMEM273, ATF7IP, PCNA, MAPK9, PCSK7, RARRES1, DCN, OSM, NDUFV3, C1QC, PLEKHG2, AZI2, RCAN3, SLC20A1, PCBD1, EXOC8, CXCR5, RAB5A, SNX24, BRAF, COA1, FAM53C, ROGDI, CRY2, CREB3, THEM6, PPP1R14B, APOL4, FOCAD, CAPG, ARHGAP18, NDUFS4, SP140, JAG2, FRMD4B, SNURF, LYN, FBXO46, ZNF431, ACSL3, AK2, A2M, GPBAR1, ST14, ID3, DNAJC24, TXK, MOB3A, GINS2, SMOX, ADAP1, SIGLEC1, VMP1, APOBR, CD70, RACGAP1, PTGR1, CTSC, MBIP, CCNK, TXNDC11, DCLRE1B, SLC3A1, SRP9, OLR1, FHAD1, DMAC1, SCAMP5, ST7, RNF32, ZNF331, SARAF, CEP41, TPD52L1, S100A10, PSIP1, POLR2H, BAG3, VEGFA, USP20, ZNF23, SRSF5, ABHD14B, RHOC, PMP22, HNRNPL, R3HCC1, SLC31A1, STAT3, FAR2, CBR1, BTN2A1, TUBG2, UVSSA, PRKCA, KYNU, VAT1, FBXO25, TPD52, DOK2, RCAN2, CYP27A1, DLST, CUL5, RDX, POLR2A, FBXO28, ARMC7, SH3BP2, MOB4, ITGB7, EPHX2, PCK2, NR3C2, AK9, SRSF2, TMEM216, SLC35E2B, PLCB1, PELO, MAEA, IARS1, NECTIN3, PHF23, PARVB, HTRA1, ATP2C1, MGP, ZDHHC2, E2F1, PSMA5, CALCOCO2, TRPC4AP, SERPINI1, ITPA, MAD2L2, LMNB2, DDX17, SRD5A3, CTSZ, RANBP2, CSTB, BTF3L4, CDKN1A, METTL21A, TMBIM1, IL2RA, UBXN2B, EIF3L, IFITM3, CAAP1, MINPP1, AZIN2, SEC22A, CCDC184, CDC14A, PLIN2, ATPAF1, IL10, DTYMK, MKNK1, FBP1, SHMT2, SF1, SEC61A2, MSMO1, RGS16, YTHDF2, FKBP4, MS4A4A, KHNYN, RBM48, PHPT1, KDELR3, SFTPC, PUS7L, LGALS1, ARHGAP1, SEMA6B, YIF1A, TAPBPL, GCNT1, EIF3D, C5orf63, HNMT, FBXO2, CHD1, MGST2, ACSL6, TTLL12, KIAA0319L, TLR2, CD4, FAM3C, MIF4GD, RAB13, MARCKSL1, FAM193A, RNASE1, SLC29A1, NHERF2, RASGEF1B, CAPN10, LY86, KRIT1, PCOLCE2, LYSMD3, TTC13, CMKLR1, NOP10, ILKAP, SDF4, VCAN, TAF3, CTNNAL1, THAP6, SLC19A2, TKT, FOLR2, RLF, MRPL43, RFXAP, U2SURP, TCP1, RABL2A, BRMS1L, DGKA, CD5, RCC1, NCEH1, IL17A, FCMR, TYMP, ADCK5, RAB31, GNPDA1, PDK4, NOC3L, MPST, GPR84, HYPK, CCRL2, RUVBL1, SEC11A, SFTPA1, RBM6, BTAF1, NUDT21, GALNT12, ELP5, GATA3, ACTR1B, RNF144B, GALNT11, ZNF254, GALNS, TSPAN31, CTSD, ATG9B, DDX21, EPC1, OXR1, VILL, MAPK1IP1L, N4BP1, DHRS3, RBBP6, CD300A, CNOT2, FLVCR2, TYSND1, GZMB, PTPN12, SH3BGRL3, SPARC, TFPI, EPB41L5, ZNF574, SCO2, WDR45B, ERCC6L2, NIT1, GDF15, ADPRH, SOCS2, MRPL18, EIF2AK1, EIF5, MANBA, SPINT1, RNASE6, HIF1AN, SCPEP1, EIF1, RALGPS1, CLDN7, IRGM, ZBTB11, LDLRAD3, MARCO, KDM1A, SLCO3A1, CHCHD1, MVD, APOE, LYZ, RNF2, IGSF6, TMPRSS3, FGR, TBC1D16, CAGE1, ODC1, H2BC11, SF3B3, RAD54L2, ZBTB18, GET3, PAICS, THAP4, TLR4, NMT1, DCAF8, ZNF292, SLC31A2, KLRC4-KLRK1, BRIX1, BST2, KLF12, DUSP16, SDC2, TRIM7, EMP2, ASGR1, KIF9, SLC27A5, HNRNPDL, KRT19, SIGLEC7, KIAA1143, GPX3, ARID4B, STK4, JKAMP, BAG1, SQOR, EFR3A, COMMD8, LRRC25, DIS3, PPP2R5C, LYRM1, FCER1G, SERINC2, RAB42, RFX1, RAB11FIP5, FLT4, OAS1, PLEKHA3, SGSM2, TBC1D15, SPIRE2, BCL3, PSAP, CSF1R, MYL9, ZFAND2A, CSTF1, RASGRP1, GALK1, RASD1, WDR74, PLA2G7, RAMP2, RAB32, PDCD6IP, DVL3, PODXL2, SERPINH1, YIF1B, JDP2, MED17, BET1L, IFITM10, CXCL3, RPAP3, B4GALT5, PLAC8, ALDH1A1, ATP1B1, ZSCAN5A, MACROH2A1, ZNF830, TLK1, SIRPA, STAT5A, TBC1D1, TRIB3, GLI4, ALDH2, ECM1, WIPI1, PLXDC1, PTCD1, CREG1, MBD6, KEAP1, ANKLE1, MRM3, PCGF5, GON4L, GAR1, NSFL1C, RPS16, MFF, CD151, DSE, ATP5MC2, NR4A1, LETM2, NDUFB6, NLRP6, RARRES2, H1-2, MCEMP1, AMDHD2, ZNF784, OSER1, GLIPR2, LY96, SSH3, CD300LF, ARL6IP5, SF3B5, EOGT, NMB, APOBEC3H, C4BPA, SLC33A2, MXRA7, DYNC1LI1, SPATS2L, CDC23, COX5A, CCR2, AGAP4, ZNF700, DDX5, CLPB, CTNNA1, SHKBP1, SKIC8, ACTRT3, KTI12, CST3, IGHMBP2, WRAP73, CRKL, LIPA, FCGR1A, TM2D1, STYX, C1orf56, GMNN, CCR7, SIGLEC14, SIGLEC9, ARFGAP2, COLGALT1, RNF146, UTRN, KLF4, PBX3, PRKAR1A, FN1, TNFRSF1A, C12orf75, GLDN, RBM39, COPS7A, TRIM5, H2BC15, SGCB, MRC1, CSE1L, SMIM20, MRPL52, IQCN, CAPRIN2, PLTP, NIPA2, LLPH, AIFM2, TTL, SIGLEC10, ZNF506, ITGAE, VDR, APOC1, ADAM17, SMAP2, GDI2, ZNF12, SMIM18, FAM47E-STBD1, MSR1, CYP1B1, SUCLA2, KPTN, MPHOSPH9, RALGAPA1, GOLGA8H, OLFML1, FBXO6, FTCDNL1, AKR1C3, NFKB1, TRA2A, CEBPZ, GTF2H5, ATP6V0B, FYB1, U2AF1, CLEC4E, CAND1, GM2A, BIVM, CD82, ACOT8, CHI3L1, SNX29, IL15RA, ENPP4, BNIP3L, CD74, PCTP, IBTK, AKT1S1, SIRPB1, TAB2, CDIPT, KLRK1, MARVELD1, FAM76B, TULP4, ERH, DNALI1, CYREN, GFM2, MAFB, FPR2, ZDHHC18, CLU, LEPROT, CTSL, ARHGEF19, CD52, ACP5, CSTA, GPD1L, GSTO1, PTGS2, GIGYF2, CSNK1D, ETS2, NT5C3B, RAB10, SPR, VCP, TSPO, NUDT5, HSD3B7, IFT46, LRRC63, CLCN7, CYP4F22, S100A8, PPP2R5A, RSU1, LPL, TANGO2, TNFSF13B, NDUFB2, CTSA, POLR2J2, CTU2, DPYSL2, ZNF683, ATP5F1C, CCL23, TIPRL, TREM2, IRAK3, CEP350, CTDSP1, ST3GAL6, ARL4D, NDUFS8, FAM110A, DDIT4, CXXC1, TM9SF1, PPM1A, FBXO32, DEPDC5, NME7, ACKR3, TAF4B, TNKS2, PERP, MYLIP, ATP6V1E1, S100A4, CNN2, TSPAN3, APLP2, MIEF2, STYK1, FFAR4, CHRAC1, MLPH, FAM89A, SENP3, DNAJB1, HIGD1A, PMAIP1, ANXA5, CTF1, NUCLEOLIN, VAMP8, TMEM230, SLC22A15, PRKCQ, MLEC, SHC2, RGS18, MKNK2, B3GNT5, CPM, KLHL28, PDCL3, HSP90AB1, GAA, KAT6B, LCN2, MCOLN1, LRRC27, GDE1, FNDC3A, NME1, FCGR2A, ARHGAP8, RAP1A, GRWD1, BICRAL, ANXA2, MREG, STX3, TCTN1, KNOP1, AAAS, RLIG1, LPXN, ZNF146, LTBR, ME2, H2BC14, CD59, LGALS9, ZRANB2, SPRYD3, MEPCE, FUS, MRPS18A, ACER3, PTPN23, IGFBP7, KRT86, PHYH, ZFP36L2, TLCD1, MCUB, WFDC2, ALDH16A1, PLEKHH2, HMOX1, SELENOW, DHX15, ADAM9, HPGD, ABHD17B, AGRP, TOE1, CSNK1A1, RNF115, RRP12, CITED4, DENND6B, REEP5, PPIC, DRAXIN, PTTG1IP, MCM6, DDX18, TCP11L2, DYRK1A, SELENBP1, MUS81, CHP1, BBC3, HADHB, SP140L, PILRA, ANXA4, PYHIN1, DRC8, LRP1, POR, SRP68, SGSH, ITGB5, SRRM1, ITFG1, G0S2, GTSF1, MGMT, TREM1, TMEM97, REXO1, TSEN15, CD79A, RPL17, PIP4P1, NUDT14, CWC22, FPR1, IL2, GLRX, FXN, GNA15, SLC6A6, PPT1, ETFA, THYN1, TRIM11, TMEM80, CEBPD, MS4A7, CSDE1, SBDS, CEP290, H3-3B, SERPINF1, AEBP2, SIK1, UBC, WIZ, DNAAF2, MED13, MAT2A, GRN, RETREG3, SDHAF3, HSPA8, MBNL1, SC5D, KLRG1, ACTG1, SF3B4, SLPI, PPP6R2, TSPYL1, ATP6V1F, NDUFA12, CSF2, B3GNT9, NDUFAF7, CTBP2, ZNF770, DOK3, LMO2, GABPB2, GUSB, TFDP2, H2AC11, RHBDF2, TUBA1A, ITGA5, MAL, PTMS, TBX19, CTSS, BATF, BBS2, SGCE, DNAH6, KDM2A, IKBKE, CD86, CEBPZOS, CRACDL, HNRNPAB, FOSB, TIAM2, CCDC124, IER2, SOD2, SUV39H2, ECI1, S100A11, SIMC1, NCF4, LIX1L, CD36, SNX11, VLDLR, TUBGCP6, LMBR1, ACTR1A, CSF3R, LRP8, TIMM23B, RAB3D, ENG, FNBP4, AP4M1, TNFRSF18, DDX27, ANTXR2, BLOC1S5, RNASE2, DAPP1, ARHGAP45, PYGM, WHAMM, ALDH1B1, BTBD2, MXI1, NSUN5, EIF4G2, MAP3K6, ADM, RETN, RNF139, AFG3L2, IER3IP1, ELF2, BZW2, TNFSF13, ATXN7L1, ARPC2, COMTD1, YWHAZ, PAFAH1B1, CD63, CMAS, RPL21, DIDO1, PPCDC, EREG, ATP6V1D, RO60, EXOG, CARD19, ZBTB10, RPS27L, CARD16, TSG101, SERPINE1, SMCHD1, ERP27, C1QA, TGM2, MAN2B1, NUPR1, WDR6, SDHAF1, SPI1, ITPKB, TNFSF14, PMS1, MRPL36, TBC1D31, CISD2, LLGL2, GPNMB, HMBOX1, CDC123, FUBP3, ADGRV1, H3C10, SLC2A6, ERI2, GLUL, FIG4, ADGRG5, NFYB, HYI, CCNL1, EIF4E2, ABCG1, TXNL1, TRPT1, TBXAS1, IL7R, AFAP1, GPR107, APOL1, HCK, IDH1, PDIK1L, NIBAN1, CNOT10, UNC93B1, ECH1, RNF41, SNAI3, CELF2, UBE2E3, NAGLU, CD14, MICAL1, TNFAIP6, ZNF827, RHOQ, ADAM12, NAPG, MYD88, TM6SF1, SLC25A15, TFR2, TCERG1, ARPC3, SCARB2, GPR108, KIAA1671, PRDX3, KLF3, COPZ1, HAT1, KXD1, SMPDL3A, SNX10, PRDX5, CLEC4A, HSPB1, RMND5A, IRF5, NOB1, DHX38, HLA-DRB5, UBXN2A, C1QB, SON, MLLT3, EVA1B, WASF2, BICDL1, NAA50, ATP5MC1, TIMP2, METTL18, FAM149B1, PPARG, RSRC2, QPCT, FOLR3, SCD, OSR2, PCF11, CGRRF1, CCL20, ELOA, SRSF1, ALDH3B1, PYGL, THBS1, GADD45G, FAM114A1, SPINK2, SSH1, AVEN, GCLM, UFC1, MFSD6, QRICH1, VAMP1, FABP4, PLAU, SOAT2, COPRS, CCR1, SERPING1, CLEC2D, LAMTOR2, HNRNPA2B1, FSCN1, TSPOAP1, SNX6, CTNNBL1, RPS10, GEMIN6, SNX1, STEAP3, BCLAF1, GPX1, ZNF318, ELF1, PTPRE, NSMCE3, IL1B, MCAM, EIF4EBP1, S100A6, APBB3, HMGA1, SLC35H1, SAA1, ABCA3, FASLG, LYRM7, SKIC3, FAM193B, ARHGEF10L, HAVCR2, PHC1, PNRC2, SOD3, CYFIP1, ADAR, MMP19, CFAP20, CALU, ZNF575, TRAT1, CACNA1C, SPARCL1, DPP9, ACACB, SHTN1, CD27, ITGAX, SEMA4D, VSTM2L, ELMO1, SPP1, ZNF688, TSLIG2, FAH, RASSF2, LAT2, CKS2, CORO1C, BLK, BCL7C, ZNF221, CXCL8, TP53INP2, TPST1, HSPA5, SLC47A1, TACSTD2, TLN1, TRIM38, STIP1, CHMP1B, SENP2, TBX21, NCS1, F13A1, ARL8A, TNFSF8, AVL9, IGFBP4, YIPF2, KCNAB2, NUP58, SP6, NFKBIZ

Column: 42003_2019_657_MOESM3_ESM.xlsx-Supplementary_Data_6-Genes_differentially_expressed_between_lung_and_LDLN_for_CD8_EM
Caption: subsets from paired lung and LDLN for RNA sequencing (Supplementary Table 2, Supplementary Data **1**)  Supplementary Data
Genes (104): DIABLO, GZMB, VWA3A, ZNF107, FCGBP, CKAP4, GPX3, SPIRE2, GLIPR2, EPCAM, FCGR3A, LGALS1, CYP27A1, MARCO, CSF1, LYZ, RABAC1, LEAP2, YWHAH, HSPA8, SRSF5, CLDN4, CTSB, GFI1, GPNMB, RHOC, PRF1, GALNT3, EMP2, ANKRD12, IGFBP2, HMOX1, DNAJB1, ZNF845, GLUL, HS3ST3A1, TREM2, PACRGL, CLDN3, SLC25A45, SLC11A1, ITGAM, FAM107A, PLD3, ECH1, CEBPD, NDUFB8, SMAD9, ACP5, NUPR1, C5AR1, PGLYRP2, MYO10, DEPDC1, IFITM3, SOX13, OSBPL7, ELP1, GZMH, ADGRG1, STYK1, FCER1G, ADM, CTSL, SCIN, C1QA, ANKAR, ESPL1, ZNF669, ORM2, FABP4, SFTPB, ITGAE, SARDH, TSC22D1, TYROBP, CCL20, DOK2, GNL3, APOC1, INTS2, LGALS3, CD34, COPZ1, PRKN, SDCBP2, CTSD, MAPK8, ALDH2, C1QC, SERPINH1, DEDD2, APOE, CASP10, PIMREG, ZNF460, HSPB1, PTMS, HSPA6, SERPING1, C1QB, DUSP4, MAP9, STXBP2

Column: 42003_2019_657_MOESM3_ESM.xlsx-Supplementary_Data_10-Results_of_pathway_analysis_for_genes_with_higher_expression_in_lung_CD4_TRM_compared_with_LDLN_CD4_TRM_T_cells
Caption: subsets from paired lung and LDLN for RNA sequencing (Supplementary Table 2, Supplementary Data **1**)  Supplementary Data
Genes (280): IFNLR1, SELPLG, SELL, IL25, CEBPB, BACH2, IL33, HMOX1, GFI1, OSM, EGR1, TNFRSF1A, CEBPA, IL23A, RAPGEF3, STAT1, LILRB4, IL12B, FN1, IL2, NFKBIZ, PRKD1, CD200, STAT4, C5AR1, IFNG, LEP, PSEN1, APC, NFKB1, AMACR, ITGB1, SMAD3, NLRC4, LEPR, C5, TNF, TAC4, DICER1, MAPK12, MSR1, JPH4, IRF4, BTNL2, RAF1, OSCAR, CYLD, IRAK4, NR1H3, TLR9, CTNNB1, IFNAR1, TLR2, CREBBP, LGALS1, SFTPA1, CTLA4, CD69, PPARD, HRH2, IKBKB, MAVS, IRAK1, USP2, ADORA3, IL37, NOS2, TNFRSF18, IL36A, CYBB, RORC, TIRAP, AXL, ADCYAP1, TRAIP, PTEN, CD36, TLR7, IL22, TCL1A, TYK2, SOCS6, NFATC2, TP53, ADIPOQ, FOXP3, ATG7, FCGR1A, MERTK, IGF2, MYD88, IL4, BID, HGF, ICAM3, XDH, SPP1, SMAD4, CLEC10A, CLEC11A, S100A9, BAX, MAP3K3, IL5, EPHB6, IL16, DDIT3, PTGDR, RUNX1, IFNB1, FCGR2A, PPP3R1, TGFB1, FAS, PTGER2, IL1RN, HRH4, KITLG, SIRT1, PRKCA, DPP4, PTK2B, PRKAA1, ABCG1, GATA3, TLR4, CCL2, ETS1, SELP, NFKBIA, INSIG1, SREBF1, STAT6, SUV39H1, CR1L, HSF1, VTN, IL1R1, RAC2, CD5, TLR1, TBX21, RXRB, UNC93B1, CCL5, CCL3, TNFRSF6B, STK3, IL32, SLAMF6, SOCS3, CTSG, NFKBID, FCER1G, TNC, ADORA2B, KIT, NFIL3, NTN1, TAC1, CCN1, CCL21, TREM2, BPIFA1, ITGB2, NOTCH1, GADD45A, TREM1, IL18, HRAS, OGG1, CD247, CD14, IL10, IL15, S100A8, TRD, IL10RA, IL27, SLC7A5, ITGAM, ATP8A2, ZEB1, IL1A, CCR2, VSIR, IL13, TLR6, PTPRJ, TRB, BCL10, BCL11B, GNAI3, MVP, ITK, CD28, HMGB1, BCL2, TNFSF11, MAPKAPK2, TRA, CD40LG, ZBTB7B, RC3H1, LYZ, APOE, APP, CAMP, NFE2L2, TRG, BGN, COL2A1, CSF1, CD47, CXCR3, NT5E, SDC1, CXCR2, IL6, PTPN11, JUN, CSF2, ELF1, IL3, PYCARD, TICAM1, STK40, HDAC6, STING1, PHLPP1, CHUK, IL21, WAS, ETV5, HAVCR2, PPM1B, PGF, TLR3, SERPINE2, B2M, STK4, LCP2, TLR5, ADORA2A, LGALS9, TNFRSF8, CLEC4E, LRRC32, PF4, IL1B, PDCD1, CSF3, TGFBR2, ZFP36, KRAS, CALR, MAPK1, KLF4, HIF1A, EGR2, RXRA, RELA, SWAP70, DUSP1, STAT3, SPHK1, KCNA3, IL12RB2, C3, RGS10, PTX3, PLAU, SMAD7, ZBTB16, RGS2, NCR2, IL17A, IRAK2, PPARG, RC3H2

Column: 42003_2019_657_MOESM3_ESM.xlsx-Supplementary_Data_11-Results_of_pathway_analysis_for_genes_with_higher_expression_in_lung_CD8_TRM_compared_with_LDLN_CD8_TRM_T_cells
Caption: subsets from paired lung and LDLN for RNA sequencing (Supplementary Table 2, Supplementary Data **1**)  Supplementary Data
Genes (275): CLIC4, KITLG, ADORA2B, PLA2G10, NR4A1, FOXA2, STAT5A, CD200, CLEC10A, CD4, RNASE2, RETN, TNF, IL33, CD163, KIT, OSCAR, TLR2, TNFRSF1A, BTNL2, CD47, ABCA1, NKX2-1, CD38, CD44, PPARG, CEBPA, HP, LILRA2, SOCS6, IL1A, PPARA, ABCG1, NR1H2, ZEB1, LYZ, RORC, HIF1A, ADIPOQ, HMGB1, KLF2, NFKBIA, IL3, KRAS, GFI1, THBS1, TYROBP, HSP90B1, PRKD1, STAT3, IL27, PGF, IL1B, B3GNT2, EPHB6, IL13, ADORA3, PTPN6, USP2, F7, CD14, SPI1, FASLG, LRP1, APCS, TGFBR2, STAT6, S100A9, PPP2CA, TRAF5, IL25, NPY, MAPK8, RXRB, SERPINA1, CTNNB1, ETV5, IFNLR1, GRN, PLAU, IL6, IL15, CYBB, TLR3, JUN, GPR32, OGG1, FGF10, IL5, SERPINE2, PPP3R1, BACH2, TIRAP, NR4A2, FCER1G, RELB, IL15RA, BID, STAT1, APC, SREBF1, TLR4, IL2, CAMP, STK11, TREM2, TNFSF11, ITGAM, S100A8, PTGS2, LEPR, GATA3, KLF4, HSF1, PTPN11, ANXA1, DICER1, ADIPOR2, PRKCQ, SOCS3, LPIN1, TAC4, WNT5A, TCL1A, TP53, KLF3, SIRT1, APP, LILRB3, FCGR2A, PARP1, AEBP1, ZBTB7B, IL36RN, PTPN22, CRH, IL1R1, IFNG, TRAF2, MYD88, NOS2, STK40, RELA, C3AR1, CLEC11A, IRAK3, CEBPB, STK3, SOX4, CCN1, ETS2, HGF, LY96, RXRA, CD28, CXCL12, MAPKAPK2, CCL3, LAT, NLRX1, EZR, ZFP36, SPP1, ETS1, ZBTB16, XDH, NT5E, BAX, HRAS, GADD45A, CX3CR1, MAPK14, ALB, EGR1, F2, IFNB1, IFNAR1, FN1, LGALS1, FAS, CAT, ITK, CREB1, IL18, TLR5, PTAFR, NFKB1, ITGB3, AHR, ATP8A2, NDFIP1, RAC2, IL17A, CX3CL1, TIPE2, TNFRSF18, APOE, IL10RA, NOD2, CD5, C5AR1, NLRC4, RIPK2, ADORA2A, SEMA4A, IL10, IL4, AKAP10, CCR5, CSF1, TLR1, CCL5, NFE2L2, IL37, PDCD1, AGER, SELPLG, CLEC6A, CTLA4, RPS6KA4, IL1RN, NOD1, INHBA, PTEN, PTGER2, HMOX1, IRAK2, CASP8, PPARD, RUNX1, LEP, GNAI3, NOTCH4, CSF2, INSIG1, TGFB1, RPS6KA5, SELP, DPP4, MVP, IRAK4, SMAD4, VIP, NFKBIZ, MARK2, CD180, TRAF3, CLEC4E, BPIFA1, CSF3, IFNL1, NRP1, IL6R, MAP2K1, CCL2, NR1H3, JUNB, IL32, OSM, VEGFA, C5, TICAM1, CD36, BCL10, TLR7, TREM1, ALOX15, PF4, PYCARD, IL21, CYLD, TACR1, CD40LG, CDKN2A, DUSP1
